Gene lists read by software from the paper's tables and supplementary files (Rummagene). Names were converted to human gene symbols, whatever the organism studied; row order is not kept.

Genes (23): TNFSF10 NCR2 CXCR4 KLRF1 CTLA4 B3GAT1 TIGIT NCAM1 PTPRC NCR1 KLRC1 KLRC2 CD226 SELL CXCR3 CD96 KLRK1 CD69 KLRD1 LAMP1 CD27 CX3CR1 KIR2DS1
Column: cjh-43-05-400.nxml--抗体
Caption: 1. 表型评估：外周血来源的单个核细胞及扩增后的NK细胞，加入膜表面抗体标记，避光孵育30 min，溶血并PBS洗涤后上机检测。抗体选择见**表1**  流式细胞术评估NK细胞表型及功能所用抗体CD56CD158aCD45NKG2DCXCR3CTLA-4CD158eCD158fCD57PD-1NKG2CCD3CD16CD25CD694-1BBCXCR4CD27TIM-3LFA-1CD94NKP46CD96CD62LDNAM-1NKP30TIGITCX3CR1CD107aTRAILNKP44NKG2ANKp80

Paper: PMC9250962
